Source: Rummagene, which extracts columns of genes from supplementary tables. Genes are given as human symbols even where the study used another organism, and not in the table's order.

Genes (8): APLF C5 CCL2 CDK2 HSD17B10 IL4 PRKCZ VEGFA
Column: 42003_2020_Article_1068.nxml--Target_antigen
Caption: barcoded scFv antibodies and a subsequent PCR step prior to detection by NGS (Fig. **1**)  scFv antibody fragments and corresponding target antigensIL-4MCP-1Lewis xSialyl Lewis xC1qC5C1 est inhProperdinVEGFCDK2HADH2APLFMARK1-1PRKCZ

Paper: PMC7334203
